Paper: PMC12304194
Gene lists read by software from the paper's tables and supplementary files (Rummagene). Names were converted to human gene symbols, whatever the organism studied; row order is not kept.

Column: 41420_2025_2643_MOESM1_ESM.docx-0-Gene
Genes (6): POU5F1 PROM1 FOXP2 FBXW2 NANOG SOX2
